Gene lists read by software from the paper's tables and supplementary files (Rummagene). Names were converted to human gene symbols, whatever the organism studied; row order is not kept.

Genes (2126): ELP4, KRTAP25-1, DPY19L2, OR2Z1, RSPO2, AUTS2, CAMK2D, PSG8, POTEA, USP14, FGF20, EML1, ZNF426, KRTAP21-3, PLCB1, SLC6A8, OR4F15, MAGI3, UGT8, CLDN8, COX11, TBC1D3C, ELAC2, IRX2, EXO5, PAK5, PARD3, HCRTR2, NOX4, ZNF738, PCDHGC4, ZNF587B, ATP5ME, TYW1B, NAV3, GALNT17, OR51B5, ADGRF4, ENPP3, OTOA, ZNF239, ZNF549, OR4N2, CENPVL1, SGCB, PRR23D1, GULP1, PIM2, ADAM22, ADAM12, ZNF195, ZNF792, OR7D4, PCDHGA4, ADGRL2, CYTL1, STK3, DNM3, OTOGL, MUSK, RESF1, PIRT, IRX1, ZNF875, GRB14, OR2T1, PRKG2, SCART1, GPRC6A, ZNF442, ZNF83, NPSR1, ZNF534, EYA1, H4C5, HHIP, OR5B12, HYAL4, ROBO2, ZNF420, OR1A1, GRM3, HTR1A, NDN, SLC26A7, HBE1, KRTAP8-1, PCDH9, POT1, RRH, CCDC54, PCDHB6, OCA2, FAM86B2, ZNF250, PEG10, CTAGE9, GCNT4, ST6GAL2, TBC1D3, EXT1, LAMA1, PIEZO2, SLCO1B3, MAGEA4, CHD6, SPATA19, SCFD2, ARHGAP32, CCDC120, EMP2, MCTP2, OR2L2, PCDHA8, SSX2, ELAVL2, ARHGAP10, TBC1D3H, MUC16, AGAP1, STARD13, CNTNAP4, PRMT6, MAGEC1, ZNF841, GBP7, ZNF548, CDK20, PRAMEF12, TAFA1, ZNF519, NLRP8, SLC4A4, GYPB, NOX3, ZFHX3, ZNF8, TRPC6, MMP10, ZBED1, WDR72, MAGI1, MAGEA12, IL12RB2, TAC1, OR2T6, TBX3, TREX2, KRTAP6-3, CNGB3, COG6, PASD1, WDR13, NPNT, FLT1, NAP1L3, ZNF264, ZNF615, ALB, SPATA18, GPC5, ZNF546, SRGAP2, OR5M8, DLG2, CSTF2T, MN1, CD99, ZNF763, RUNX1T1, CTTNBP2, RRAGB, CARD11, TAF4B, WNT5A, PLCXD2, KLF12, THNSL1, ZNF709, CATSPERT, ARMC3, GPX5, SULF1, NEBL, GNL3L, PCDHB7, ULK4, ZNF347, RERGL, DPPA2, ZNF721, ISG15, ZNF716, IMPG2, ZNF793, CFAP299, ZNF208, PCDHB14, VGLL3, ZNF814, ST8SIA6, AGMO, DEFA1B, CCN2, RHOJ, SLC16A7, TLR3, EXOC6B, CEACAM20, PACRG, EGFL6, CSAG3, SSX4, TMEM47, OR52R1, MECP2, NEDD4L, OR9G4, DAOA, TSHZ3, FOXP2, PCDHB10, KRTAP13-4, CDC14C, CAV3, GFRA1, CNTN4, ZNF134, LMCD1, GDNF, GZMK, CXCL12, FASTKD3, COLEC10, BMP4, PDGFC, HBG2, LMNTD1, OR2C1, CTAG1B, ZNF521, CXADR, NTN5, BTC, LNX1, GREM2, OR2T12, EGFLAM, SDHAF3, SLC44A5, HNRNPCL3, BDNF, NOL4, OR2T4, L3MBTL3, H3C7, NAALADL2, HERC2, ZDHHC15, CNTNAP2, LRAT, DSG4, SPINK13, PLCB4, SNCAIP, COL12A1, CACNA1A, ATP6V1H, DYNC1I1, DDX53, CYP2E1, ZNF850, RNF148, HS3ST4, NUBPL, EGLN3, NR3C2, SSX1, METTL8, OR4K13, KCNN2, ATP10B, RBM3, SDR16C5, ZNF160, MAGEA2B, CFHR5, USP17L2, TLE2, SIPA1L3, PDE11A, PRDM2, ARSD, KCNC3, WARS2, SPACA5, GYPA, LYPD1, SLCO1C1, L3MBTL4, RHOBTB1, TGFB2, GABRG2, RBMS3, DOCK4, GOLGA8T, WAS, REG3A, ZNF529, SIMC1, NRG3, ZNF564, MRGPRX1, SNTG1, ZFP28, GRIN3A, NLRP5, TMEM132C, ZNF726, ZNF138, TRIM64, DSG3, SYNPR, PTPRT, ANKRD30A, ADAM23, KRTAP19-2, ZNF681, TOPAZ1, ASB11, CEP128, ZNF671, ZNF555, SGCE, PERM1, ZNF708, ZNF320, PTPRG, SEMA6D, PCDHA1, CHSY3, FZD8, CRMP1, TASP1, ZNF765, GPR39, PPP4R3C, ZNF132, RLIM, GDI1, PYDC2, KRABD5, CD1E, DNASE1L1, IGSF5, SPEF2, H3-5, FAT3, TRPC5OS, AVEN, GNAL, ZSCAN32, ZNF628, NLRP9, CIMAP1D, EBF3, MYT1L, SCG5, LAGE3, CCDC90B, KRTAP27-1, RYR3, ZNF165, ZSCAN9, CFC1, PLS3, TMPRSS15, EEF2KMT, OR5AN1, PPP2R1A, OR2M4, CYYR1, ZNF71, CFAP107, NLGN1, ZNF454, IL33, ZNF182, SEC23IP, ZCWPW2, PCDHGA10, YIPF7, SLC35F1, CLEC11A, CACNA2D3, PLCZ1, NT5C1B-RDH14, CFHR4, BMPER, CDH8, CYP2C18, CBLN1, LIPI, VWC2L, PIGG, F13B, OR51A7, OR5AK2, C11orf87, OR3A2, POTEB3, NSMCE3, MMP12, ZFP92, PEG3, FGF10, MRC1, ESM1, RNF180, SSX5, OR8B12, ERBB4, SLCO1B1, SAMD3, IGSF9B, NRK, IZUMO2, ANK2, OR2L8, GRIPAP1, GPR32, SYT3, OR5B2, TMEM232, SLC38A5, TP53TG3D, SPATA31C2, RETNLB, ZNF805, OR2B6, ZNF26, FTMT, GAD2, XAGE5, ZNF257, ANKRD30BL, OR2G6, SPATA31D3, OR2T3, OR7G3, ZNF283, PALM2AKAP2, HECW2, PCDHA11, HBG1, CD1B, KRTAP13-3, NMU, TRAT1, NTNG1, FBXO17, PTPRM, ZPBP, ZNF256, SLIT2, NRXN1, RAD51B, GALNTL6, USP17L7, KRTAP21-1, PORCN, ZSWIM2, OXR1, ZNF462, VPS37D, WDR70, GLT1D1, OPN1LW, ACMSD, AKR1C2, CFAP90, FHIT, NTM, SLITRK1, LEF1, HCN1, USP17L12, ZNF439, ZNF587, MAGIX, ADAM18, LAMP5, KCNJ3, BCAP31, LGALS9B, UBE3D, BICC1, ZNF107, UBE2S, ASTN2, OR9Q1, SPAG17, ZNF804B, SPAG16, KCNJ16, AKAP7, SNX25, ZNF705G, OR1A2, JAKMIP1, ZNF34, ANKRD30B, ARSH, KCTD1, OR1M1, CD1A, GORAB, SYNJ2BP-COX16, GRM8, ZNF550, STK32B, ZNF682, TEX101, SOX11, TSPAN8, TRIM49B, CCDC81, FPR3, SORCS1, C16orf82, PCDHGA1, RABGAP1L, ENTREP2, OR6Q1, FATE1, KCNS3, DPY19L1, PRSS16, MXRA5, EDIL3, ZC3H12B, MAGEA2, ADH4, PCDHGA6, RIPOR2, MAL2, ZNF354C, GALNT13, KIT, OR51F1, PRTFDC1, ZNF836, NXPH1, ZNF324B, GABRQ, OR9G9, PSG11, SAMD12, ZNF57, ARGLU1, CNTNAP3, PQBP1, OR1D2, WDR87, ZNF880, EVC2, VN1R1, TBCK, OR6F1, ZNF674, CTAGE4, MC3R, ARHGAP39, ADAMTS18, PCDHB11, PCDHGA12, USP17L20, GOLGA8J, GPKOW, FAM86B1, ARHGAP6, MCC, CDH7, NEXMIF, FLRT2, SORBS2, H2AC7, SAXO1, MAGT1, IL1RAPL2, IL21, SH3GL2, ZNF486, DNAH14, ZNF554, USP17L17, ZNF479, ZNF835, ZNF200, CCDC30, DHRSX, OR11H12, IL15, PSG6, CLEC18B, ADH6, KRTAP19-7, TMEM174, WNT7A, TSR2, MMP1, AZIN2, ZNF429, ZNF33B, SHANK1, CCDC144A, PLEKHN1, TNFRSF11B, PCDH18, OR10W1, GRXCR1, ADAMTS5, ZFP69B, MEIS2, PLK2, LRP1B, ARSJ, PDZD2, MKRN3, OR2M7, PLPP4, SASH1, NETO1, ZNF776, GPC6, ADARB2, MAGEA10, MGST1, G6PD, TTC34, SRGAP2C, PTGFR, SYT1, FTSJ1, ZNF891, CNTN5, ZNF700, PCDH7, ZNF446, IL9R, SPANXN1, FOXA1, UBA2, MALRD1, PPARGC1A, CRYBG3, MEFV, ZNF331, IGSF11, SLC35G4, ZNF571, DMD, MSR1, MEX3B, RP1, C6orf118, BFSP1, ZNF573, ZNF225, GPM6A, FAM171B, ZNF577, GALNT5, ATP8A2, OR9Q2, MC2R, SLC10A2, PCDHB16, RAB28, FRG2, TRIM49D2, JAM3, COLEC11, CCNQ, NUDT10, ZFP2, ST8SIA3, FAM216B, SLC13A1, SLC25A26, PCDHGB1, STPG2, MMEL1, CEP170, ICOS, MICU3, HNMT, MYOCD, RGS17, TMEM18, UST, SPANXD, ZNF782, KDR, ZNF184, ZNF551, ZNF221, PTPRD, GATA1, ADAM32, VAX1, OR2L13, NLGN4X, OR2A7, ZNF528, NXPE1, POTEI, OXGR1, MROH2B, ANO5, CCDC150, PTPRK, PRR23D2, MMP16, KRTAP26-1, OR11H2, CDH6, TRIM49D1, PCDHB12, DCDC1, FRK, SGCZ, WWOX, PACRGL, FUT2, PCLO, ZNF254, ZFPM2, PTK2, FAM187B, USH2A, OR13C5, TRIM64C, RALYL, UQCRFS1, SHFL, UNC5C, ADAM9, ARID5B, PRAMEF8, TRPM3, OR2M3, UNC5D, DLGAP2, ZNF599, ZP4, ZNF627, ZNF677, DSG2, OTUD5, ENOX1, PRRG3, RPS5, CSAG1, CACNB2, NXPE2, POGK, ABCC9, CRPPA, TDRD3, VAMP7, PELI2, EPHA6, OR4C46, FGF12, CELF5, TBC1D3K, COL24A1, PCDHGA8, ARHGAP42, ZNF736, ERV3-1, PCDHGA5, HBD, CELF4, H4C6, GPR148, FMO3, FAM90A7, AR, ZNF728, DCDC2C, FAM110C, CDK8, TPK1, SPANXC, GRM1, PSG5, ZNF460, PCDHA9, KRTAP19-5, SARS2, LINGO2, OR5M9, PLXDC2, GRID2, PCDHB8, PRG4, FIGN, FRG2B, FOXR2, TMEM215, ZNF614, DPPA4, KIF16B, ZNF10, PAX1, PCDHGA7, ADH1A, ZNF730, C6, TMEM132D, SHTN1, POFUT3, ZNF813, CFAP47, ZNF678, OR4N4, NBPF20, FBXL7, ZNF112, PCDHA7, ACVR1C, REG1A, C12orf42, PWWP3B, RNF150, PGR, FUT1, IL23R, FAM156B, ITGB8, EFEMP1, ANOS1, MAN2B1, PCDHGB5, XG, KRTAP20-1, C8orf48, ZNF680, ZIK1, PTPRR, ADAMTSL3, SYN3, ITGBL1, HEMK2, ABCA9, TBX15, CAPZA3, C19orf81, HS3ST1, NUPR2, IQCJ-SCHIP1, OR4F6, MAGED4, OR7G1, PRL, ISOC2, PRICKLE3, CHRDL1, GAP43, CCDC169, KRTAP19-3, MAN2A1, PSG9, TFAP2D, KRTAP7-1, GHR, ZNF17, KCNJ8, SCGB2B2, TRIM24, RGS7, MAMDC2, MYRIP, ITGA2, SUCLA2, PSG2, LRIG3, PPCS, MAGEC3, LRBA, ISM1, ZNF223, TARS3, ZNF487, A1BG, NRP1, ZKSCAN8, FAAH2, ABCA6, SYCE1, WIF1, RASEF, RDH14, ZNF878, TENM3, IZUMO3, COX7B2, FSCB, OR9I1, TPGS2, VN1R2, NAT14, FAM156A, FAM90A10, OR13C4, GLG1, CNTN6, ZKSCAN4, ATP13A4, ALG13, ZNF84, ZNF566, SLC6A5, IMMP2L, DCC, NDST3, TMEM114, NPR3, CDH18, CHST7, TBX22, AURKC, ZNF20, TCF4, ZNF737, ZNF493, DNAH7, ZNF665, AJAP1, EPB41L2, ZNF559, KCNA4, ZNF419, PRKN, MORC1, KIF2B, ZNF625, MAGED1, CHST9, ZXDB, LGR5, KANK2, NELL1, ERC2, FAM50A, PCDHGB3, ZNF585B, ME3, SMIM17, NRXN3, VCX3B, ANGPTL5, TTC32, LRRC4C, RAB6D, PCDHA10, OR2T5, NBPF10, PREX2, NR1H2, SSX2B, GPHN, ROBO1, SLC9A7, CNTN1, DLGAP1, ZNF732, SSC5D, ZNF816, PIK3C2G, MRLN, MYOM2, CSMD1, SPMAP2, TBC1D12, CHCHD2, DSCAM, ESRRG, CHODL, ZNF597, CUL2, TMEM132B, ZNF443, RASIP1, LRRTM1, ALPK2, SPOCK3, KCND2, ZNF883, CPNE8, ZNF157, ASB9, USP17L21, PCDHA4, MEOX2, FREM2, STK32A, ZNF385B, DMRT2, CCDC7, AADACL3, MGMT, GABRG3, CDIN1, KRTAP22-1, GABRB3, PRMT3, HHIPL2, RAP2A, PTCHD4, ZNF559-ZNF177, PTPRZ1, TFAP2A, MINAR2, STEAP1B, RANBP17, COL21A1, MPPED2, CTAGE6, SLC35A2, PCDH15, ZNF766, ZNF506, TLE6, FGD1, TAS2R1, PCDHB3, ATRX, SUV39H1, TENM2, OR1D4, RPS6KC1, OR51G2, ABRA, PDE1C, POTEM, AGRN, ASXL3, ZMAT4, TLL1, PTPRB, ATPSCKMT, GLRB, GRIA1, NBPF8, CADPS2, GRIA3, ZNF727, UNC13C, ZNF611, NKAPL, SLC39A11, ZNF570, ZNF480, KRTAP6-1, DDX10, ARHGEF5, SNURF, ZBTB45, SLC16A9, PCDHA2, PPDPFL, TMEM238L, ZNF43, PCDHA3, KCNA1, ZIC3, TSPYL5, ZNF724, PRSS23, CTNNA3, OPN1MW, TOM1L1, ZNF404, OR10AG1, DHRS3, CACNA1F, RTBDN, ZNF7, COX7B, RAB27B, ACTR3B, UBE2E2, UBL5, AVPR1A, PSMC4, ENKUR, ZNF135, MADCAM1, PCDHGA3, BNC1, GSTCD, ZNF85, PCDHA6, FOLH1, UBE3A, OR51G1, ZNF45, ZFP14, PIK3C3, CCDC169-SOHLH2, HNRNPCL2, ASCL1, CCDC171, SACK1B, TRHR, ZNF583, OR2AK2, ATF7IP2, VSTM2B, B3GALNT1, RABL2B, ZNF391, NLRP4, CA10, OPN1MW2, SSX7, ZNF749, LRP2BP, MBD3L1, MIER2, KLF8, XAGE3, RAI14, ZNF30, CA8, MIPOL1, ENPP2, OR8B4, AKR1C8, NKAIN3, CXorf51A, FREM3, GPR75-ASB3, IL17F, OR13C2, THOP1, C16orf78, TEX28, PLXNA3, KLHL17, RIT2, CXorf51B, DNASE2, OR51B2, PCP4, SHISA2, KAZN, ALG1, DPP10, DKK1, ZNF490, TLE4, JADE3, CPED1, CD109, PLOD2, CTAG1A, FOXG1, FRG1, DOK6, ZNF77, PRAMEF11, CRIPTO3, PTPN3, MAGEL2, ZNF600, STX2, ZNF324, SPATS1, OR5P2, ADAMTS16, ZNF92, ETV1, UGT2B17, ZNF844, ERICH1, PRKD1, GNAI1, SPACA5B, SEM1, ZNF28, SPTLC3, OR3A1, HUNK, OR2L3, ZNF562, MCUB, ZNF536, ZNF99, SEC61G, GJD4, KCNU1, LAMA4, TRMT9B, KRTAP19-8, ZNF790, ZNF136, GZMA, EDNRB, ZNF485, FSHB, ZNF718, ZNF417, OR4L1, ADGRL3, HNRNPCL4, PCDHB9, HTR2C, IZUMO1, OPN5, PRAMEF4, PDE3A, OR51T1, SPANXA2, SCAND3, PRKX, IDH3B, ARHGAP21, ATP8B1, ZNF626, EYA4, CYP39A1, NPBWR1, STXBP4, HAUS7, EPB41L4A, POTEF, NFATC2, H2AC8, TMEM200C, ZNF474, PCDHB15, HLF, SLC27A6, ZNF418, REG1B, MACROD2, EVC, WNK3, ALKAL1, CMPK2, TRAPPC2B, PCDHGC3, NBPF15, PDE1A, ZNF565, USP29, AKR1C3, ERVV-2, ZNF224, ZNF146, CALN1, PTGER3, TAS2R16, KRTAP21-2, PXDNL, ZNF322, KIF21A, CACNA2D1, FAM13C, GAS1, AGTR2, OR1C1, PCDHB4, UPRT, AGBL4, ASPM, DNAH12, ZNF233, CMKLR2, SPATA31A3, RPSA2, SACS, P3H2, JAKMIP2, ZNF595, ZNF273, TEKT5, RUSF1, PCDHB13, ZSCAN23, PPP2R3B, BOD1L2, FECH, PCDHB5, PDE10A, NOTCH2, ZNF229, EPHA4, HTR1B, OR5B17, HAND2, ZNF222, MPDZ, GLYATL1, PCDHB1, NRCAM, PSG1, DNAI2, CDH17, DCDC2, PPP1R3F, PPP2R2B, ZFP69, CHRNA7, CCNY, OR7D2, OR5AP2, FCRL3, HAPLN1, PXDN, ZNF605, OR2L5, TBC1D3F, C7, ISX, RARB, VN1R4, ZNF816-ZNF321P, LRRC55, BMPR1B, TJP1, FOXP3, ZNF568, SEMA5A, GFRA2, ANK3, SMCO2, ERICH3, SALL1, CDH12, IKBKG, PRKG1, GABRA3, PSG3, KITLG, ZNF41, AHSP, PTCHD1, ZFP37, GPATCH2, OR5AS1, OR1S2, ZNF260, SLC24A2, CELF2, PARD3B, FBXO27, DNAH5, FANCC, SHC2, NT5E, LRRC7, CADPS, RGPD4, NKAIN2, EBP, LRRC4B, SERPINA7, FAM153A, SUCLG2, CHFR, NPAP1, OR2T29, NBPF1, RAD18, AKAP6, PALLD, POTED, NEGR1, KIAA0825, ENPEP, CHRM3, ADCY2, FBXL12, KLHL14, TRIM49, MAPK10, H1-3, GRM7, ZNF304, WNT16, ZNF829, OLFM2, ZNF846, EZHIP, FEZF2, ZNF263, VSTM2A, FGF21, SSX3, SPANXB1, TAF7, AASS, FAM3A, ZFP82, ZIM3, THOC3, ZNF302, ZNF93, CENPVL2, LPAR1, CNBD1, ZNF823, CCDC178, MAP2K4, AMN1, RNF152, ANGPT1, NPFFR2, GUCA1C, OR8B8, ZNF415, CNTNAP3B, GSPT2, DEFA1, NRG1, ZNF585A, H2BC9, OR2T34, THSD7A, HES4, GLUD2, OR1D5, VCX2, ZNF101, RCAN2, N4BP1, ZNF613, GEM, CD1C, WDR7, C2CD4C, OR4M2, PCDHGB7, ZNF268, SOHLH2, ZNF780B, DPRX, TIAM1, POM121L2, CYP2C9, ZNF440, ZNF808, LRRC30, TFAP2B, ZNF117, ZNF510, CDH2, LRIT3, PITX2, PRKCH, ALPL, NUTM2D, PCSK1N, GPX6, NKX3-2, PLAAT1, TPO, MAGED4B, SPC24, USP17L18, B3GALT5, PDE4B, ZNF385D, TPH2, PCDHGB4, TOX3, ZNF552, SLC39A8, ZNF701, ZNF540, ZNF154, TMEM163, THBS2, COMMD5, FLNA, SLC25A21, DUXA, TMEM200A, CBLN2, KLF1, ZNF32, NELL2, ZIC1, ZNF530, C14orf39, CEP126, PIWIL1, ZRANB3, IQUB, GPR158, NRSN1, SPIN2A, DUSP26, CHL1, HS6ST3, ZNF544, ZNF610, VCX3A, CKAP2, SH3GL3, ARHGAP28, ADH1B, ZBTB14, COL5A3, OR13C8, TFE3, POTEC, TTC28, RORA, SLC39A12, AFM, PLPPR4, PTER, ZNF616, FANK1, RGS6, CAMKMT, RDH8, GBP4, OR2A4, GLOD5, OR14C36, GPC3, C8orf34, DEFA3, NKX2-6, SPATA31D1, OR13F1, KRIT1, ZNF329, GABRE, LSAMP, ZNF431, ERVV-1, GABRB2, FBXO15, GABRA2, RAPGEF5, TMEM171, CFAP44, HDAC9, ZFP30, TTC39B, DPYSL3, CCSER1, ADAM20, SLC10A3, OR1S1, GLIPR1L2, XKR4, OR5M3, NAA60, CTNNA2, ZNF492, MTNR1B, EMD, ZNF345, ZNF679, PRAMEF2, MC5R, SSUH2, ETNPPL, WDR45, COBL, OR5B3, ZNF471, FAM149A, GABRA5, PCSK2, ADAMTSL1, REG3G, ZNF100, SH3YL1, C10orf90, HNRNPCL1, MAGEC2, ARHGAP20, PAPPA, ZNF423, AKAIN1, TPGS1, ZNF75A, ZNF567, ZNF44, ZNF253, KCNH5, QRFPR, ABCA8, SAMD5, ZDBF2, IL17A, MB21D2, PPP1R9A, OR4A5, TMEM74, ARPP21, PRAMEF7, NR2F2, CNTLN, EFNA5, OR7G2, GBA3, CFAP20DC, LONRF1, ATRNL1, PSG4, KCTD8, OR5AR1, PRAMEF6, KRABD4, ZSCAN18, PRAMEF1, AKR1C1, PUDP, H3C6, NPAS3, ADCYAP1, ONECUT1, KRTAP19-1, ANKRD20A1, PENK, KLHL29, ACVR1, OXCT1, OR4M1, SSX4B, USP17L4, SNX19, COL8A1, ZNF607, THSD7B, ZNF383, MROH9, SGCG, SCHIP1, CPQ, ZNF177, RCN1, OR51B6, LRRTM3, PCDHGA2, ZNF14, OSR1, ZNF382, ADAMTS3, USP46, ZNF285, DDIT4L, H4C7, PDZRN4, KRTAP20-3, KRTAP13-1, STC1, TRIM44, SOCS6, USP17L13, ASB3, ZNF226, LAS1L, IQCJ, KRTAP19-6, RPL10, AQP4, PAH, ZNF578, CTAGE8, ACR, GLYATL2, CYP2C19, IL1RAPL1, ZIC4, HELLS, DZIP3, KL, SNRPN, FUT8, TMEM108, PLP2, DIO2, NOP53, H4C4, CRISP2, FOXA2, ZNF69, SLC8A1, ZNF773, PLPPR5, DCLK2, BNC2, TUSC1, RFPL4AL1, GJA1, KCND1, OR51F2, KRTAP13-2, HDGFL1, ZNF181, TUSC3, ADH1C, ZNF563, PCDHGC5, RND3, ZNF266, KRTAP20-4, ST8SIA1, CTAG2, SPICE1, MAST1, KCNH8, RAB12, ZNF140, SYT10, ZNF735, ZNF606, EDA, USP17L1, ADAMTS19, ADAMTS9, RYR2, PDHA2, USP17L15, TAF1L, XIRP2, ZNF525, NPHP4, NT5C1B, DLC1, PCDHGB6, ZNF543, TNFRSF21, MYH14, OR5M1, GRIK1, DSG1, MAGI2, ZNF799, ZNF491, FXYD5, LOC100533997, FAM133A, ZNF761, MMD, RIMBP2, ASCC3, ADAM21, DTNA, SHANK3, TRPS1, NFIB, ETFBKMT, PLCXD3, SYP, ZNF141, TNNI3K, POM121L12, EPB41L3, PCDH11X, PCDHGA11, OR13C3, KIAA1217, ZNF582, SLC15A5, NCKAP5, LDOC1, TBX18, HBB, SPINK7, UBE2NL, ID4, TXNL4A, THRB, LRTM1, ZNF121, COX16, FREM1, LUZP2, ADAMTS6, ZNF274, TCAF2, SHISA7, SHISA6, NBPF9, CDH4, OR2M2, ACYP2, PNCK, AGPAT4, POTEB2, ADAMTS1, NAPSA, CCDC22, TNFSF11, PI15, VWC2, ZNF470, ZNF586, NLRP13, PCDHA13, PCDHB2, NGF, EPSTI1, PRRX1, GREM1, ERAS, TRPC5, CNGA2, ZNF211, HS3ST3A1, ZNF704, CYP2C8, FHOD3, ZNF251, ZNF772, MEI4, CD177, TACR1, DPP6, DCLK1, EYS, KRTAP20-2, PCDHGA9, GYG2, OR4Q3, ZNF699, OR8U3, RBFA, TEK, MRPS12, OR5F1, FLRT3, SPANXN5, CDC20B, ZNF317, EGF, TRPC4, RAB6C, ONECUT2, IPO5, NALF1, PHLDB2, RBFOX1, SLC5A7, SIM1, ZNF558, ADNP2, HDAC6, H3C4, SYNJ2BP, ZNF791, ZNF230, WTIP, RGS22, PFKP, INPP4B, SOX5, ARHGAP44, CFHR2, OR7E24, KRTAP19-4, TMEM229A, XPR1, ATP13A1, SNTG2, CTNNB1, SRGAP2B, PIN1, PCDH19, CDH20, CLDN17, ATP6AP1, OXTR, TAF4, SOX9, SLC25A2, DBX2, DCAF4L2, ZNF416, TBC1D25, DLX6, CRADD, RGS9, AKR1D1, ATP2B3, ZNF430, SLC27A5, ZSCAN22, ZNF497, ZNF561, DGCR6, ZNF675, WDPCP, GAB3, ZNF569, LRATD2, PSD3, BACE2, ZNF547, PKHD1, AKR1C4, ZNF461, ZNF845, PCDHGB2, NXPE4, POTEH, KRTAP11-1, KCNIP4, BTBD3, ANGPTL6, CTNND2, OR1G1, RNF225, CLNK, PRAF2, DGKI, ANKRD36, YJU2B, DLX5, APLNR, RNF133, DPT, DACH2, LYPD5, DOCK6, CHRM2, ST6GALNAC3, DMAC1, SNAP25, SOD1, ZNF16, DUSP9, ZNF441, SPAM1, NLRP11, DOCK3, USP17L10, WDR27, FMN2, POTEG, OR2T2, DCHS2, AADAT, ADAM7, FCRL2, CPLX2, ADAMTS2, NPY2R, EHD2, KRTAP15-1, CDON, ZNF174, FZD10, RAB3GAP1, ALLC, GRM6, AFP, ST6GALNAC5, WASF3, TIMM17B, SEMA3E, SH3BP4, PSG7, ZNF284, MAMSTR, ZNF584, ZNF714, CNTN3, CADM2, ZNF837, RBM46, PTCH1, CFTR, RFPL4B, OR5P3, KCNV1, PAX6, SHOX, ATP10A, FMN1, DNAH9, BUD23, EXOC1, KRTAP23-1, CEP15, OPRK1, ZNF649, MLXIPL, ZNF560, ZNF354B, KRTAP24-1, ZNF684, NOC2L, DOK5, PTPRO, TIGD7, POTEJ, ZSCAN1, KRTAP22-2, NBEA, LMX1A, STXBP5L, AXIN2, LHFPL6, TRIM32, OR5M10, CFC1B, C19orf18, OR1F1, POTEB, OR10Q1, OR2M5, PBX1, PRAMEF9, ENPP1, BMS1, ABI3BP, ZNF468, ACP7, ATP23, ZNF527, GRIN2A, TMEM237, CBLN4, OR5M11, TBC1D3L, ZNF155, ZNF235, OR51S1, CDH11, CEP112, LRRC49, HMCN1, ZNF879, ABCD1, ZNF630, ARSF, TKTL1, FEZF1, ZNF90, PCDHA12, KCNT2, MYO1D, OPCML, PCDHAC1, ZNF433, MAGEA3, MYO3A, AMER3, AMELX, AACS, OR9G1, DNAJC30, MAGEA6, ADGRA3, AADACL4, CCDC6, ISL1, TTC23L, ZNF227, KIAA1328, TAFA4, CHCHD4, ZNF432, CCDC85A, KRTAP6-2, RFPL4A, FGF14, FPGT-TNNI3K, ZSCAN4, ANKEF1, ZNF667, LARGE1, KCNK2, SLITRK2, CA1, APBA2, TMEM117, SPANXA1, KCTD16, ZNF180, PCDHA5, MDGA2, ELAPOR2, ZIM2, COL25A1, MBL2, PDE6B, GAREM1, SLC5A2, TACR3, SCN3A, POTEE, MMP3, ATP13A5, PCDHAC2, UBL4A, COBLL1, PLPP2, OTOL1, USP17L11, SPATA16, DIAPH3, DOCK1, ARSL, ZNF350, PRDX4, ZNF556, GATA3, ZNF91, MYCN, ZNF234, GRIA4
Column: pone.0173723.s008.xlsx-A_genes_in_dLOCKs-granulocyte_CD34_s_alpha0dot10
Caption: Table A in **S7 Table**  Gene sets.This file contains ten tables labeled A–D.(XLSX)  Click here for additional data file

Genes (1436): SASH1, SLC26A7, ZBTB45, ST6GALNAC3, VCX3B, ZNF724, ZNF136, ZNF93, ZNF585B, ZNF329, CYP2E1, ZNF671, CTAG1A, PLCB1, ZNF431, CSTF2T, GPC3, NETO1, TRPM3, SHFL, ADAM7, CLDN8, SLC35F1, ZNF302, IL12RB2, TLE6, TMEM132B, CYP2C8, FREM3, ZNF382, ADAMTS2, PPARGC1A, POTEE, MGMT, MYH14, CHCHD2, ZNF823, ATP5ME, ADAM21, ZNF528, LAS1L, ZNF616, PRSS16, KRTAP19-5, GATA3, OR2M7, ZNF567, PPP2R1A, POTEH, ZNF773, TNNI3K, NKAIN2, IRX2, IL9R, FBXO15, FBXO27, KDR, OR51G1, IQCJ, ZNF273, ZNF552, ENPP1, ZNF543, GPR75-ASB3, ZNF419, ZNF17, FAM90A7, RAPGEF5, USP17L10, NFIB, EMP2, SPATA18, MCUB, NPR3, SYNJ2BP-COX16, ZFP37, H4C5, SCAND3, CYP2C19, OR13C4, ONECUT1, USP17L13, MPDZ, TRIM32, TSPYL5, THNSL1, ZNF626, ENKUR, MAGEL2, ATP13A1, FSCB, SGCE, MAN2B1, KIAA1328, LARGE1, PIK3C2G, ID4, GDNF, NAALADL2, NAPSA, SRGAP2B, SRGAP2, NDN, CBLN1, SUCLG2, PPP2R2B, DKK1, TAC1, TFE3, LYPD5, OR4N4, ZSCAN1, ACR, ZNF304, OR2L5, DNASE1L1, OR2T4, MMP16, F13B, USP46, SPANXD, FHOD3, DPP6, IL23R, DCLK2, ASB3, EEF2KMT, RNF180, TIMM17B, KRTAP6-1, ZNF607, USP17L11, EVC, KRTAP6-2, ZNF615, CFAP20DC, DLGAP1, KRABD5, VN1R4, ZNF439, ZNF554, MORC1, ZNF587B, CYP2C18, IGSF5, H3-5, COX11, KIF2B, NLRP5, FHIT, GPX5, G6PD, FGF14, PSG7, PRICKLE3, CD1B, MCTP2, ZNF837, FRG2, SORCS1, FAM50A, COX16, GRIK1, ATF7IP2, ZNF530, ZNF44, CTNND2, PLCZ1, ESRRG, GRB14, ZNF211, LRRC55, C8orf48, LRAT, GREM2, OXGR1, ZNF595, ZNF708, MRLN, LRTM1, TMEM74, ZNF816, AGBL4, POTEB, CFHR2, ZNF354B, IZUMO2, BMPER, OR5B12, LMNTD1, KRTAP22-2, ZNF229, NBPF10, MALRD1, B3GALT5, VWC2L, USP17L15, TMEM108, CHODL, GFRA1, OR51F2, KRTAP15-1, TBC1D25, ZNF230, ZBED1, ZNF600, ROBO1, PRMT6, ZNF584, GZMK, ZNF879, IL15, GRM3, ZNF728, OR9G4, OR10AG1, SSX4, DLGAP2, TRIM64, HS3ST1, ANKRD30A, MAGI1, PACRGL, LAMP5, ZNF404, SLC44A5, ZNF880, PRAMEF4, CDH12, ISL1, ZNF844, OPCML, RABGAP1L, HS6ST3, MEI4, PRAMEF9, ERICH3, PARD3B, ISX, SYCE1, CDC14C, MAGED4, EBP, ENPEP, ZNF117, SOD1, SPACA5, SYP, PCSK1N, OR51A7, CYTL1, NMU, COL12A1, ZNF790, ZNF135, ZNF525, ZNF727, ZNF718, H2AC7, EPSTI1, POTEG, ZNF527, OR2T29, SAMD12, PITX2, OR11H2, ZNF322, TMEM238L, KRTAP26-1, RFPL4A, ZNF331, KRTAP19-2, TTC32, ZNF101, RASEF, FAM216B, ZNF134, GBP4, OR2T3, GPR39, RBMS3, CELF4, NPNT, ADCYAP1, CELF2, BMP4, NR3C2, OXTR, SGCZ, CDH20, NOX3, OR5M11, REG3G, ERICH1, RARB, FRK, ZP4, ZNF416, SPATA31D1, USP17L17, HHIPL2, GPC6, AGPAT4, ZNF354C, ZNF878, ZNF274, ZNF160, CTTNBP2, CACNA1A, TMEM174, ZNF614, SEC61G, HTR1B, MAP2K4, DOCK4, ZSCAN23, GRM6, PLP2, DTNA, ZNF765, FLNA, SCART1, VCX3A, BFSP1, RHOBTB1, OR2M2, OR9G9, SPANXB1, ZNF677, AKAP6, BMPR1B, CFAP107, ETFBKMT, DIO2, ZNF716, ANKRD30B, SNRPN, PDZD2, AADACL3, TOX3, EMD, PDE1A, P3H2, SPATA31D3, GAS1, CNTN6, PTPRT, ZNF548, NSMCE3, TNFRSF11B, TTC34, SYNJ2BP, OR2L8, ZNF540, DLG2, OR13C3, OR5AP2, ZNF510, ZNF682, DCC, GPKOW, GPR148, TAF4B, ZNF571, DPPA2, APLNR, ZNF813, RFPL4B, DPYSL3, ZNF30, FOXG1, ZNF566, LPAR1, NPHP4, POTEM, TMEM132C, VWC2, GPC5, OR7G2, ZNF385D, TSHZ3, COL24A1, TPO, CLDN17, CXCL12, NEBL, RYR3, DCHS2, POTEI, ZNF454, AHSP, SYN3, KCNV1, ST6GALNAC5, SHANK3, ZIC3, CRPPA, ATP6AP1, ZNF90, ADAMTS5, AKAIN1, C19orf18, N4BP1, THOP1, PACRG, CFC1B, RAB6C, CTAGE9, AMER3, ACTR3B, TRIM49D2, REG1B, RNF148, GAB3, NBPF20, PRKD1, TRPC4, ZNF772, ZNF77, C12orf42, EGLN3, CDIN1, RNF150, OR2AK2, KCTD1, OPN1MW2, SLITRK2, ZNF418, ZNF627, TTC23L, GNAL, LGALS9B, CD1E, TRHR, AMELX, SLC10A2, HDAC9, STARD13, DCDC1, ZNF184, GYPA, CYP2C9, ZNF429, PRKG1, ZNF235, TAS2R1, OXR1, TSPAN8, FGF20, DCDC2C, ANK2, FAM13C, ZNF177, ZNF586, PCDH7, SEMA5A, TPGS2, NLRP11, NUPR2, DCDC2, NPAS3, FPR3, ALLC, MAN2A1, ZNF836, ZNF850, COLEC10, OR51T1, ZNF738, PCSK2, FMN1, PRKN, RND3, SLC27A5, TFAP2B, CFC1, FAM86B2, PQBP1, CDH8, PAH, FZD8, PBX1, ZNF536, ZKSCAN4, MYOCD, CDK20, KCTD16, DPP10, CD177, ZNF20, COBL, FAM3A, ZNF735, MC3R, SLCO1C1, LEF1, ARHGAP6, ZFP69, NEXMIF, MAL2, SGCG, ZNF10, SH3GL3, STK32A, OR5M9, RAD18, STX2, ZNF573, OR5F1, ZNF138, GRM7, OR13C5, C16orf78, KCNC3, SARS2, MBD3L1, FTMT, CTAG2, FBXO17, SUCLA2, POGK, SLC4A4, PTPRM, ZPBP, SSX1, ZNF345, PRL, ZSCAN22, IMPG2, OTUD5, FOLH1, OR2T1, KCNS3, CSMD1, ZNF561, PSG8, KRTAP19-7, ACVR1, OR4K13, ZNF485, C16orf82, RORA, PPP2R3B, WDR72, ZIM3, OR5B17, ZNF221, SSX5, SCG5, GREM1, TBC1D3F, ZNF493, DIAPH3, GOLGA8J, ZMAT4, CTNNA3, PRTFDC1, MEIS2, PLS3, ZFPM2, KRTAP23-1, ZFP82, ZNF630, CHL1, HCN1, OR5AR1, PRAMEF8, ZNF85, AADACL4, KRTAP7-1, ZNF726, CCNY, SNAP25, SLC38A5, ANGPTL6, ZNF71, EFEMP1, ZNF761, POTEB2, FEZF1, MPPED2, ZFP14, ANOS1, PTCHD1, ZNF583, ZNF350, ZNF155, SAXO1, NLGN1, KCNK2, FANK1, GPR158, ZNF549, WNT7A, RBM3, TPK1, WDR13, FOXP3, DHRS3, PRAMEF6, WDPCP, PTPRD, PRAMEF2, SCN3A, ZIC4, CEACAM20, NPSR1, ZNF701, OR7E24, RPSA2, SPAG17, KRTAP19-6, ZNF14, LRRTM1, FMN2, FSHB, POM121L12, EVC2, FAM86B1, EBF3, HDGFL1, AASS, GABRB3, ZNF814, ZNF776, LHFPL6, CDH4, USP17L2, NBPF15, SLC5A7, ZNF577, NUDT10, ZNF479, SLC6A5, LGR5, ZNF320, ADAMTS16, OR4M1, SPATA19, RAI14, CCDC144A, ZNF675, SACS, ZNF681, FAAH2, STK32B, HS3ST4, OR51G2, ZNF714, OR4N2, EPHA4, OR2M5, SHISA6, ZNF763, KRTAP13-3, VN1R1, TEX28, HNRNPCL3, IGSF9B, ZNF461, XG, CHSY3, OR2L3, ERVV-1, SAMD5, DLX5, SPANXA1, TOM1L1, SOX11, OR13C2, PTCH1, SULF1, ZNF225, ZNF799, EDIL3, ZNF423, AKR1D1, ZNF559-ZNF177, CACNB2, CHCHD4, UBE3A, OPRK1, TMEM117, NKAPL, ZNF460, OTOL1, ZFP2, OR2T5, SEMA6D, WWOX, ETNPPL, RP1, TAS2R16, OR5AS1, KCNU1, SSX3, ANGPTL5, GRIPAP1, ERV3-1, PRAMEF1, ZNF737, GLT1D1, LIPI, SNTG1, THRB, RUNX1T1, NBEA, TBX18, CYP39A1, CXorf51B, PIRT, SSUH2, SYT1, C11orf87, XIRP2, HNRNPCL4, ZNF649, RALYL, ZNF462, KRTAP19-3, GRIA4, C8orf34, ZNF793, ZNF544, CNTN4, SSX4B, ZNF222, DLX6, OR4M2, SCHIP1, ARHGAP32, FASTKD3, PLXNA3, BNC2, OR5B2, ZIC1, PDE10A, CAV3, OR13F1, AUTS2, KIT, COL21A1, KL, ST8SIA1, PDE6B, ABCC9, ZNF471, WTIP, OR8U3, WDR70, ZNF69, SLC35G4, PSD3, ZNF808, FRG2B, PXDN, ENPP3, ASCL1, OR2T6, DNAH5, ZNF426, SOX5, ZNF625, CTNNB1, BACE2, SLC24A2, ZNF317, ZNF568, ZNF680, PRAMEF12, CPQ, SEMA3E, POTEA, ATP10A, RFPL4AL1, HECW2, ZNF766, RAB12, NELL2, STEAP1B, PEG10, TMEM114, DDX10, ZNF440, GLG1, OR52R1, KRTAP13-1, REG1A, KCND1, KRTAP13-2, RIMBP2, VN1R2, ZNF678, KRTAP21-3, H4C7, UBL4A, EXO5, LAGE3, ZNF529, FTSJ1, ARHGAP10, AGTR2, PXDNL, MROH9, OR2L13, MECP2, ZNF264, OR4L1, TMEM18, RESF1, OR5M10, SMIM17, OR2M3, SHOX, ZC3H12B, KRTAP24-1, OR7G3, MAGED1, KRTAP20-4, AVEN, ZNF665, XKR4, OR2Z1, NLRP9, ZFHX3, YJU2B, TFAP2D, OR5AK2, ZKSCAN8, PAPPA, ROBO2, DNAH9, ZNF585A, ZNF883, RABL2B, CBLN4, DOK5, ST6GAL2, SGCB, OR2T12, ZNF420, TAFA1, GLYATL2, C10orf90, CEP128, ZNF599, MMEL1, ESM1, CDH18, AKR1C3, OR2M4, RGS6, USP17L18, SPATA16, TRAPPC2B, SCGB2B2, PPDPFL, SNX19, DOCK1, PSG6, MMD, USP17L12, THOC3, ARHGAP21, RGPD4, PREX2, HERC2, DMRT2, SPIN2A, GRM8, NRSN1, GBA3, PCP4, DMD, KCNJ16, TEKT5, ZNF132, RAB6D, OR4Q3, MYT1L, PIM2, DUXA, H2AC8, RGS7, ZNF432, ATP8A2, LMCD1, PENK, POTEJ, MAGED4B, NRCAM, TRIM64C, ZNF791, ZNF841, FOXR2, GSTCD, ZNF569, SPACA5B, NXPH1, JAKMIP2, DCLK1, USP29, TP53TG3D, TIAM1, ME3, KCNIP4, DPY19L1, GLOD5, ZSCAN18, AURKC, RRAGB, TRIM49D1, ZNF239, OSR1, ZNF324, HNRNPCL1, LONRF1, WDR45, EXT1, ATP23, H3C6, AACS, TBX15, KRTAP6-3, NKAIN3, ERVV-2, CADPS2, ZNF816-ZNF321P, ZNF180, ZNF582, KRTAP21-1, TEK, ZNF558, COG6, NRP1, CFAP90, FPGT-TNNI3K, SIPA1L3, SAMD3, ZNF442, DSCAM, IKBKG, ZNF563, ZNF470, PEG3, SLCO1B3, ZNF730, IL1RAPL1, PLXDC2, ZNF613, TAFA4, SLC25A26, NRG1, ZNF83, ELAC2, KRTAP19-4, ZNF749, TYW1B, ZSCAN4, ZNF556, ZNF112, REG3A, NR2F2, SPANXA2, SDHAF3, SLC5A2, RPL10, CD1C, OR1M1, ZNF391, OR13C8, SLC39A12, GRIN2A, LRIG3, POTEB3, ANKRD30BL, USP17L20, KLHL14, GDI1, ZNF534, ZNF260, UNC13C, NALF1, ZNF555, PSG1, ENOX1, MAGI2, ADCY2, RYR2, KRTAP13-4, OR5M8, KRTAP27-1, ZNF224, GOLGA8T, UBL5, PORCN, PDZRN4, PRAF2, USP14, C6orf118, CHRM3, CNTNAP4, ZNF487, KRTAP8-1, RBM46, L3MBTL4, MRPS12, ZNF679, KRTAP25-1, MICU3, CDH2, ZNF208, DOK6, MSR1, KITLG, USH2A, ZNF253, FAT3, KIF16B, KLHL29, AKR1C8, CFHR5, KLF12, MKRN3, GPX6, MN1, ARHGAP28, LMX1A, ZNF121, A1BG, ZNF845, MDGA2, CCDC171, ANO5, CCDC90B, SLC16A9, TJP1, ZNF441, CD1A, ARMC3, TASP1, MUC16, ZNF875, ZNF8, WAS, POM121L2, DLC1, PSG4, SNURF, OR2A4, ZNF684, ADAMTSL3, UNC5C, EPB41L2, ZFP30, ZNF550, GPM6A, CNTNAP3, PSG11, SLC35A2, AGAP1, PFKP, SUV39H1, ZNF700, JAM3, SHISA2, KCNA4, NLRP8, TRIM24, TMEM171, ZNF792, ZNF782, NTNG1, USP17L21, VSTM2A, CLNK, ZNF195, NR1H2, RCN1, H1-3, CLEC18B, COLEC11, ERC2, ZNF829, IQUB, OR5M3, GRIA1, TMEM200A, DGCR6, ADAMTSL1, ADAM12, DAOA, PTPRG, ZNF283, ZNF446, KRTAP20-2, BDNF, ZNF383, HHIP, ZNF417, OTOA, CHST9, PAX1, HLF, ISM1, KRTAP20-1, TKTL1, KCTD8, GJA1, ZNF32, ZNF699, PDE4B, CPLX2, ZNF835, GALNTL6, CACNA1F, GHR, ZNF256, ZNF805, ZNF551, CCDC120, KRTAP21-2, LRBA, IMMP2L, WASF3, OR2L2, NUBPL, ZNF226, DCAF4L2, NRXN1, AQP4, TMEM200C, ZNF490, RNF225, RBFOX1, TTC39B, PUDP, GYPB, H2BC9, ATP6V1H, NPAP1, GABRG3, VAMP7, ZNF266, KRTAP11-1, ANKRD20A1, PPP1R3F, PSG2, NOL4, IRX1, CTNNA2, CDK8, ULK4, SH3BP4, THBS2, RGS17, TNFRSF21, AVPR1A, ZNF91, RDH8, HDAC6, FOXA1, ZNF709, SPTLC3, NLRP4, TRIM49B, SNCAIP, ZIM2, PRSS23, SNTG2, ZNF704, UBE2NL, ADAM20, ELP4, JAKMIP1, ZFP69B, NELL1, NBPF9, KRTAP20-3, OR14C36, EDNRB, GBP7, POTEF, SORBS2, AKR1C4, WARS2, ZNF443, TRIM49, LAMA1, OPN1LW, TENM2, ZNF606, OR7D4, POTED, PIGG, HTR1A, H4C4, LRRC30, GAREM1, FGF12, UBE3D, WDR27, GABRA5, ZNF415, NCKAP5, STXBP4, EGFLAM, RGS22, KRTAP22-1, INPP4B, MAPK10, PSG5, SALL1, ZNF480, MAGIX, FMO3, LSAMP, CTAG1B, KIAA1217, ZNF587, GATA1, MRC1, ZNF430, CYYR1, CAPZA3, PSG9, CNTN3, PRMT3, MACROD2, SDR16C5, ZNF562, ZNF611, CDC20B, OR11H12, IL21, ZIK1, OR51F1, ATPSCKMT, CDH11, WNT5A, FUT8, CRMP1, ADGRL2, ZNF547, TAF4, NLGN4X, ERAS, KRTAP19-8, GZMA, PLCB4, DBX2, ZNF285, ZNF234, ZNF233, KRTAP19-1, ZNF33B, ZNF468, CCDC85A, ADARB2, ZNF154, ANKEF1, ZNF223, ZNF560, UNC5D, ADGRL3, CALN1, ZNF107, ADAMTS9, GORAB, ZNF578, ANK3, MTNR1B, KLF8, ZNF227, EPB41L3, FZD10, FOXA2, ASTN2, RLIM, ENTREP2, KCNJ8, UBE2E2, CCDC6, ZNF433, PDE1C, NUTM2D, VCX2, CMPK2, DNAH14, ZNF268, APBA2, DUSP26, ACVR1C, TCF4, H3C7, ZNF721, TNFSF11, ZNF474, ZNF506, ZNF564, ZNF92, OCA2, PRDX4, OR7G1, SPATA31C2, H4C6, PPP1R9A, DPPA4, ZNF570, TBX3, CEP170, H3C4, CHRM2, ZNF100, HNMT, CA10, HAND2, PARD3, COL25A1, DDIT4L, ZBTB14, ZNF182, ZNF846, EZHIP, CFHR4, ZNF491, NRG3, NLRP13, ADAMTS1, NTM, OPN1MW, PRAMEF11, FANCC, WDR87, CXorf51A, ARHGAP42, CNTN5, TBC1D3H, ZNF181, TLE2, FRG1, KCNH5, PRRX1, ATRNL1, LRRC4C, CXADR, SRGAP2C, ASPM, DPRX, ZNF43, USP17L7, RPS5, SPATS1, OR51S1, LRRTM3, OR2G6, IQCJ-SCHIP1, AJAP1, TUSC1, CCDC22, ZNF28, CD99, TEX101, EXOC6B, OR2T2, TRPC6, OR5B3, ZNF497, ARHGAP44, ZNF347, CAMK2D, OR5M1, AMN1, ZNF57, PAK5, ZNF254, ZFP28, ZNF610, OLFM2, DDX53, ZNF667, ZNF891, GJD4, UBA2, RCAN2, COL5A3, ZNF486, PSG3, OR9G1, LNX1, SPANXC, RNF133, PAX6, FBXL12, HS3ST3A1, DHRSX, GLYATL1, FREM1, TENM3, ZNF559, ALG1, OR7D2, ACP7, PIWIL1, CNTN1, ZNF45, ANKRD36, FLRT2, SLC10A3, PDHA2, CCDC150, MBL2, YIPF7, ZNF284, PI15, GALNT17, ZNF736, TMEM132D, ZSCAN9, LDOC1, CNTNAP2, CDH6, OR2T34, CCDC178, LYPD1, NPBWR1, PRAMEF7, PIN1, NRXN3, CCDC81, SIMC1, ZNF324B, ABI3BP, LRATD2, CACNA2D3, RUSF1
Column: pone.0173723.s008.xlsx-A_genes_in_dLOCKs-granulocyte_CD34__alpha0dot05
Caption: Table A in **S7 Table**  Gene sets.This file contains ten tables labeled A–D.(XLSX)  Click here for additional data file

Paper: PMC5354391 (part 11 of 19)
